Paper: PMC11914032
Gene lists read by software from the paper's tables and supplementary files (Rummagene). Names were converted to human gene symbols, whatever the organism studied; row order is not kept.

Column: scdxxbyxb-56-1-222.nxml-表_1-Target
Genes (21): IGFBP3, PTGS2, MAOA, CA4, EGFR, PPARA, ESR2, CA14, KDR, ESR1, MMP9, TERT, TNKS, MIF, CFTR, TTR, XDH, CA2, ADORA1, ABCB1, ABCG2

Column: scdxxbyxb-56-1-222.nxml-表_1-Target_1
Genes (21): MME, NFKB1, NR3C2, LDHB, ACP1, SLC1A1, ALB, PGF, CYP3A4, PPARG, HIF1A, SLC1A3, ACE, GLS, SLC2A1, PRKCZ, EGLN1, SLC1A2, SERPINE1, HSP90AA1, GSTP1

Column: scdxxbyxb-56-1-222.nxml-表_1-Target_2
Genes (19): GSTM1, NR3C1, AR, INSR, IGF1, CBS, ADH5, PKLR, SHBG, F2, GSR, PPARD, ABO, HSD11B1, SERPINA1, NOS3, SULT1A1, AKT1, NOS2
